Paper: PMC5827990
Gene lists read by software from the paper's tables and supplementary files (Rummagene). Names were converted to human gene symbols, whatever the organism studied; row order is not kept.

Column: 12885_2018_4145_MOESM1_ESM.docx-1-Gene
Caption: performed according to the manufacturer’s instructions. Briefly, for each reaction in a 48-well plate, **1**  Table S1. Common dysregulated pathways identified by KEGG database in iPSC-CRL-1831 and CSC-DLD1. Table S2. Primer sequences used in RT-qPCR. (DOCX 42 kb)
Genes (5): PRPF19, TUSC2, DDIT4, MAGI1, TBP
